Paper: PMC10241222
Source: Rummagene, which extracts columns of genes from supplementary tables. Genes are given as human symbols even where the study used another organism, and not in the table's order.

Column: mmc8.xlsx-Tab1-Gene_name_short; mmc8.xlsx-Tab2-Gene
Caption: compound screen (Figure 4A). The screening library consisted of 84 compounds (Cpd) (Figure S4A; **Table S7**)  Table S7. Screen, related to Figures 4, 5, S4, and S5
Genes (67): FLT3, CAMK2A, EDNRA, IGF1R, TEK, CDC42, MAPK10, AKT1, GUCY1A2, CDK2, PIK3CA, PPARD, HSP90AA1, MYLK, ACACA, CTNNB1, ADAM17, PRKAA1, CACNA1D, JUN, JAK2, CDK1, BRAF, LTB4R, KIT, KDR, FLT1, ADRB1, SRC, GLI1, TGFBR1, MAPT, S1PR4, CSNK1E, CACNA1A, MAPK1, PORCN, HSPB1, BCL2, GSK3B, ACVR1, CCR1, BMI1, FGFR1, PRKCE, NR3C1, RAF1, CALM1, MET, DRD2, ITGAM, PRKCB, MMP7, CSNK2A1, PSEN1, YAP1, SHH, PRKAG1, PRKCA, MAP2K1, CACNA1C, ITGA4, RXRA, SYK, CD4, MAPK14, CCR5

Column: mmc8.xlsx-Tab3-Gene
Caption: compound screen (Figure 4A). The screening library consisted of 84 compounds (Cpd) (Figure S4A; **Table S7**)  Table S7. Screen, related to Figures 4, 5, S4, and S5
Genes (30): PIK3CA, CAMK2A, IGF1R, AKT1, CCR1, MAPK10, S1PR4, PRKCA, KDR, GSK3B, HSPB1, ACVR1, FLT1, TGFBR1, GLI1, MAP2K1, HSP90AA1, PRKCB, CTNNB1, BRAF, SRC, CCR5, PPARD, CACNA1A, FGFR1, PORCN, MAPK14, MAP2K7, MET, SYK
